Paper: PMC7770537
Source: Rummagene, which extracts columns of genes from supplementary tables. Genes are given as human symbols even where the study used another organism, and not in the table's order.

Column: main.nxml--Unnamed_0
Caption: = 0.097. ST4 showed an OR of 0.292 (CI = 0.101–0.842; p = 0.023) (**Table 5**)  Relationship between abdominal distension and Blastocystis sppBlastocystis.ST1ST2ST3ST4ST5ST7ST1/ST3
Genes (5): CRYBG1 DENND2B MMP11 SDCBP ST7
